Paper: PMC12363115
Source: Rummagene, which extracts columns of genes from supplementary tables. Genes are given as human symbols even where the study used another organism, and not in the table's order.

Column: 13256_2025_5480_MOESM2_ESM.tsv--PLCH2
Genes (285): FHOD1, NXPE1, EPG5, OR11H1, DVL3, TLL2, ZNF362, PADI6, HDAC10, MUC16, HYDIN, RRP12, BIN1, CCDC180, MPHOSPH9, WDR87, MAPK14, GPR137, SOAT1, DDX60, INTS4, QSOX2, KMT2C, SETDB1, WNK4, ZNF586, MARCKS, DKK3, ANKRD34B, SH3TC2, FOXE1, APAF1, SLC7A14, SLC38A6, MRPL28, ANKRD36C, HMCN1, SPINT1, SNTB1, ABL2, RECQL4, TMEM60, KAT2A, FPR2, LYPLAL1, TRMT61B, PKHD1L1, KCNH6, ITGB3, VCF2, CCDC30, SRRM2, RFPL3, AMN, MYBPC2, TUBB8B, WDR24, ZNF211, NUDT9, APC2, OPLAH, ZNF543, GLYCTK, ME3, ZBED6, MMP20, PHTF1, OSGIN2, NLRC3, FCGBP, CACNA1S, CYP4A11, ASPN, NPIPB11, PIP4K2C, PCDHAC1, RUFY4, RSAD1, UGT2B11, TSEN34, MUC3A, CACNA1I, ZNF431, NOC4L, STKLD1, SPSB2, GOLGA6L10, TMEM63A, CTR9, CCL16, SNX8, SLC35E4, MYT1, LRRC74A, ZNF268, EMC1, MAGEL2, PCDHA9, FAM186B, ANHX, DLG1, BOLL, FREM2, MTHFD1L, PITRM1, GALNT3, SACS, DNAH9, IL12RB1, EPS8, CREBBP, PLAAT3, MCF2L, FNDC11, TMEM266, ABHD14A, PLOD2, POTEC, NKG7, ZNF717, NOA1, TULP3, MPDZ, NTN4, PCDHB4, VPS13C, CLTCL1, VWDE, CST1, EPHB6, FRG2C, ACTBL2, OTOP3, MACF1, TNRC6A, PRR30, SNED1, TDRD12, CHST15, BIRC7, METTL2B, RNF157, NEURL3, SMPDL3B, EEF1AKMT3, ANKRD36B, MGAM, SLC13A5, MTG2, KCNK18, TRPC6, FRG1, SAMD14, MRGPRE, KANK3, IGSF3, TRPV4, PCDHB6, CDH17, ACTMAP, KPNA1, GJA5, GDF9, DNAH11, SLAMF8, KRTAP9-2, GAGE10, ZNF319, MCUB, RSF1, RASA4B, ZNF708, PLCB2, FGB, ZGRF1, TOP2B, TTLL3, PLA2G4C, PEX19, IQUB, GSG1L2, IL1R2, REV3L, PRR13, HRNR, ULK2, FASTKD2, BAGE3, CDHR2, EWSR1, KMT5A, IGHMBP2, HKDC1, CORIN, NFIB, CUX1, APOLD1, NIF3L1, USP20, ZFYVE28, SNX7, TXNL4B, VWA5B1, ADGRE5, EFCC1, CD69, KRT82, VPS9D1, OR2AG2, OCIAD1, KIF16B, USP17L1, CDKL4, KIAA1671, MUC19, POTED, MBTD1, CCDC71, SPTBN4, MMP25, SCEL, ZNF540, MRPS9, COL1A1, RNF169, FAM3D, ATXN3, SPHK1, ERCC6L2, CABIN1, PCDHB12, ZNF133, ZNF646, ZNF507, MTNR1A, DISP3, POTEE, PGAP6, PXDN, DST, AGAP5, PRSS55, BRF1, ACTL10, SLC6A2, AHNAK2, PTPRB, TLR4, ZNF773, SCARF1, KNL1, MUC6, EZR, SLC7A2, PPL, GAMT, C10orf71, MAP3K5, ABHD17A, CCAR2, STAB1, GPR135, INSIG1, KIR3DL3, SLC27A4, MASP2, MBD1, PDE4DIP, EPHB2, RPL21, TRDN, CFTR, IL16, PRIM2, RXFP2, SPATA21, NUP98, ALPK2, CEP104, NINL, COL1A2, SMPDL3A, WDR20, KLHL35, CTBP2
